Paper: PMC5306109
Source: Rummagene, which extracts columns of genes from supplementary tables. Genes are given as human symbols even where the study used another organism, and not in the table's order.

Column: 204_2016_1723_MOESM19_ESM.docx-0-From_Molecule
Caption: Table S5 Interaction network. Interactions between genes involved in DNA damage and repair processes. The interactions were identified through the use of QIAGEN’s Ingenuity Pathway Analysis (IPA®, QIAGEN Redwood City, www.qiagen.com/ingenuity) (DOCX 26 kb)
Genes (17): ATM, ATR, BRCA1, BRCA2, CDKN1A, CHEK1, ERCC3, MDM2, MLH1, PARP1, PCNA, PRKDC, RAD51, TP53, XPA, XPC, XRCC5

Column: 204_2016_1723_MOESM19_ESM.docx-0-To_Molecule
Genes (20): APEX1, ATM, ATR, BRCA1, BRCA2, CDKN1A, CHEK1, CHEK2, ERCC3, GADD45A, LIG4, MDM2, MLH1, PARP1, PCNA, PRKDC, RAD51, TP53, XPC, XRCC5

Column: 204_2016_1723_MOESM20_ESM.docx-0-Symbol
Caption: Table S6 Genes related to jaundice. Symbol, Entrez gene name, type, human and rat Entrez identifier and assigned relation for all genes associated with jaundice. Functional classifications and assigned relations on jaundice were taken from QIAGEN’s Ingenuity Pathway Analysis (IPA®, QIAGEN Redwood City, www.qiagen.com/ingenuity) (DOCX 26 kb)
Genes (15): ABCC2, ABCC3, ALPP, BLVRA, CAT, CHUK, FAH, IKBKB, IL18, JAG1, LAMA4, NOTCH2, NR1H4, ONECUT1, UGT1A6

Column: 204_2016_1723_MOESM18_ESM.docx-0-Symbol
Caption: Table S4 Genes involved in the DNA damage & repair pathway. Symbols, Entrez gene name, type, as well as human and rat Entrez identifier for all genes involved in the DNA damage & repair pathway. Functional classifications were taken from QIAGEN’s Ingenuity Pathway Analysis (IPA®, QIAGEN Redwood City, www.qiagen.com/ingenuity) (DOCX 27 kb)
Genes (30): APEX1, ATM, ATR, BRCA1, BRCA2, CDKN1A, CHEK1, CHEK2, DDIT3, ERCC1, ERCC2, ERCC3, ERCC5, ERCC6, GADD45A, LIG4, MDM2, MGMT, MLH1, MSH2, OGG1, PARP1, PCNA, PRKDC, RAD51, TP53, XPA, XPC, XRCC1, XRCC5
